Gene lists read by software from the paper's tables and supplementary files (Rummagene). Names were converted to human gene symbols, whatever the organism studied; row order is not kept.

Genes (81): IL32, EDNRB, TGFA, CCL13, ADM, F2, IL6R, PPP1R3G, IDH2, PVR, GPC3, INHBB, IGFBP3, IGFBP1, BTK, ANGPT1, PDX1, C5, PEBP4, PIK3CA, INHA, NR3C2, CD1B, LINGO2, ZIC5, CX3CR1, CCDC69, HTR3A, PSMD2, GFRA1, SFTPC, IL1R2, DDIT4, CCL17, CCND2, ADRB2, IGF2BP1, ESM1, SERPINE1, ZAP70, CCL7, CX3CL1, FCGR2B, NRAS, VAV1, RHCG, MS4A15, DERL3, PTPRE, PSG1, IL7R, GZMB, SACK1A, UPK1B, TGFBR2, IL7, CFTR, RABEP1, PSEN1, HNRNPC, NFKBIB, NMUR1, BMPR2, PTGER2, SPOCK1, SPHK1, NUPR1, DKK1, EDN3, IL1B, SEMA4D, ABCC2, GIP, SECTM1, RORA, AGTR1, MIA, HSPA6, NMI, CD1C, SH2D5
Column: 43018_2024_883_MOESM3_ESM.xlsx-Supplementary_table_1-Supplementary_Table_1_Published_RNA_prognostic_signatures_Gene_lists_from_6_published_signatures_for_LUAD

Genes (40): ANGPT1, IL32, IL1B, ESM1, CD1B, BTK, TGFBR2, EDN3, CCL13, NR3C2, IL6R, HSPA6, GZMB, ZAP70, IL7, CCL17, ADRB2, CD1C, PSMD2, TGFA, RORA, NFKBIB, BMPR2, C5, PTGER2, HTR3A, EDNRB, VAV1, CX3CL1, PIK3CA, RABEP1, SECTM1, AGTR1, FCGR2B, CX3CR1, CCL7, INHBB, IL1R2, NRAS, MIA
Column: 43018_2024_883_MOESM11_ESM.xlsx-ED_Fig_3A-Unnamed_0

Genes (19): IGFBP1, EDN3, RHCG, PEBP4, PSG1, GIP, DKK1, MS4A15, IGF2BP1, UPK1B, SH2D5, F2, SPOCK1, ABCC2, ZIC5, SACK1A, LINGO2, GFRA1, INHA
Column: 43018_2024_883_MOESM11_ESM.xlsx-ED_Fig_3C-Unnamed_0

Genes (11): PVR, SERPINE1, SPHK1, IL7R, PSEN1, ADM, GPC3, SEMA4D, NMUR1, PTPRE, NMI
Column: 43018_2024_883_MOESM11_ESM.xlsx-ED_Fig_3D-Unnamed_0

Genes (5): CCDC69, SFTPC, CCND2, IDH2, ADRB2
Column: 43018_2024_883_MOESM11_ESM.xlsx-ED_Fig_3E-Unnamed_0

Genes (7): IGFBP1, CFTR, NUPR1, PPP1R3G, DERL3, PDX1, DDIT4
Column: 43018_2024_883_MOESM11_ESM.xlsx-ED_Fig_3F-Unnamed_0

Genes (23): MAFF, SCPEP1, RPP25, SNX7, XBP1, PPP1R13L, GOLGA8A, MRPS17, LRP12, PRKCA, FURIN, PNP, PYGB, JAG1, PTTG1, CDCA4, ANLN, PLK1, ASPM, ERRFI1, TPBG, ITGA6, SLC46A3
Column: 43018_2024_883_MOESM12_ESM.xlsx-ED_Fig_4A-Unnamed_0

Genes (104): AGTR1, GPC3, PEBP4, SECTM1, PPP1R3G, ABCC2, ANGPT1, NFKBIB, PSG1, EDN3, SPHK1, PIK3CA, GZMB, SNX7, DERL3, MRPS17, JAG1, ADM, EDNRB, FURIN, PNP, SLC46A3, HSPA6, CCL17, F2, PTGER2, NR3C2, RPP25, RHCG, IDH2, IGFBP3, CD1B, PDX1, ITGA6, MAFF, FCGR2B, ADRB2, SFTPC, DKK1, IL1B, CD1C, IL6R, ASPM, HTR3A, GOLGA8A, MIA, PSMD2, TGFBR2, IL7R, RABEP1, SPOCK1, NUPR1, IGF2BP1, CDCA4, SH2D5, IL32, TGFA, ANLN, HNRNPC, GIP, UPK1B, MS4A15, SCPEP1, PTTG1, CFTR, CCDC69, ERRFI1, C5, PVR, DDIT4, PSEN1, NMI, NRAS, INHBB, IL7, ESM1, PRKCA, LINGO2, CX3CL1, XBP1, SERPINE1, VAV1, RORA, SEMA4D, TPBG, ZIC5, LRP12, PTPRE, PLK1, INHA, ZAP70, GFRA1, CCL13, PPP1R13L, CX3CR1, CCL7, CCND2, BMPR2, SACK1A, IL1R2, IGFBP1, NMUR1, BTK, PYGB
Column: 43018_2024_883_MOESM12_ESM.xlsx-ED_Fig_4C-Unnamed_0; 43018_2024_883_MOESM12_ESM.xlsx-ED_Fig_4D-Unnamed_0

Genes (64): SMARCA4, NBN, TP53, KMT2C, CHD4, FAT1, COL2A1, KRAS, ARID2, FAS, IKZF1, FBXW7, PTPRC, GRIN2A, APC, SMAD4, EP300, CDK12, UBR5, PIK3CA, FUBP1, EXT1, ARID1B, NRXN1, COL5A2, TP53BP1, SPEN, ACVR1B, CHD8, RAD21, CMTR2, DOT1L, ARID1A, RASA1, ASXL2, KMT2D, MAP3K1, PLXNB2, NCOR1, PRAG1, CREBBP, BRCA1, FANCM, NOTCH2, MGA, RNF43, BCLAF1, SETD2, STK11, NRAS, CTNNB1, TET2, BRAF, DICER1, GATA3, KEAP1, ZFP36L1, NF1, ATM, CDKN2A, PTPRB, POLE, RYR2, EGFR
Column: 43018_2024_883_MOESM17_ESM.xlsx-ED_Fig_9A-Driver

Paper: PMC11779643
